Paper: PMC6810669 (part 3 of 3)
Gene lists read by software from the paper's tables and supplementary files (Rummagene). Names were converted to human gene symbols, whatever the organism studied; row order is not kept.

Column: elife-49874-fig1-data5.xlsx-Significant_Proteins-Unnamed_9
Caption: Dysregulated proteins with age.Sheet 1. Age-associated proteins. Proteins which were significantly (p<0.05) dysregulated with age. Sheet 2. Description of the column headers for the sheet1
Genes (1248): ZPR1 TTC1 GPI MCM3 TPRKB TPI1 EIF3E MICAL3 STRN3 CLIC5 FUBP1 PCM1 RIN1 ATPAF1 TSNAX BRCC3 ARF4 ERLEC1 SNRPA ACOT8 TMX3 DBN1 LAMA2 ASPSCR1 MACROH2A1 DHX15 CHID1 TPD52 SLIRP RPS24 HNRNPUL1 RPN1 SDHAF2 SRSF1 RYR1 CTSZ ECHDC2 DNPEP SAE1 TIMM21 ARHGAP17 NUP188 SPART RPL35A PSPC1 AOC3 SVIL PPT1 RBM8A SMC3 TCEA3 PALMD PRPF8 BAG6 GSK3B RANBP6 EEF1D RPTOR MYLK3 UBAP1 NOP9 COL6A1 CHERP SF3A1 TRIM28 SLC25A1 SRSF10 SSB MYO18A NOL3 NEXN PIN4 MAPK1 TIMM13 API5 TNS1 PABPN1 TNXB UQCRC1 HSPE1 PPP6R2 RPL12 HAX1 TINAGL1 SRSF11 GNAI2 NAXE RPL8 YWHAB MMUT EMILIN2 ANK3 XPO1 SNCG HNRNPD LSM6 HSPB3 MDH1 ZC3H14 EPN1 ARL6IP5 PRKAG3 WDR44 ATP23 MYL6B METAP2 PLCD4 PRKDC LMNB1 UBXN6 SPARCL1 MTR SERBP1 COMP ZYX MFAP5 SPEG MAPK8 SMAD2 TSC22D3 CBX3 CSE1L DDAH2 KCTD12 MCAM BPNT2 NUP98 CALCOCO1 TUBB2B MIMS1 RPS13 NCDN LSM14A GAMT LIMCH1 ATP5PO MYH8 CACYBP EIF1AY VPS45 MRPL47 CC2D1B SAP18 SKIC8 GANAB GLG1 POGLUT3 RPL21 TBX15 FLNB ADIPOQ GMPS TKT SDCBP CARS1 TPM1 CRIP2 PHKA2 FBXO32 ADIRF STT3A CILP STT3B ABCC1 NDUFAF7 MATR3 HDGFL2 ANP32A SAMM50 HSPB1 CYRIB PIN1 PUS1 DHRS7C ME1 EIF5B FHOD3 LSM5 VASP FH CYFIP1 BDH2 SLC25A3 DCAF11 ALDH1A2 PRUNE1 RAB12 PRSS1 BORCS7 LIMD1 SYNC MAP2K3 RPL32 TWF2 SRSF6 CHDH RPL7 PRG4 H6PD CISD1 NUTF2 NME2 LACTB2 GHDC FKBP5 MTRR RPL7A TMEM245 GRHPR ITGB1 CAVIN1 NUDT2 DPT AGMAT PDIA6 GRB2 RPL34 DCPS VPS37B NUP88 PDIA3 COL1A2 CLTA TUBB PLEC RANGAP1 ACTL6A MTFR1L TAGLN2 NRBP1 IVD PIGR MYLK PPP1R12B RSU1 SSPN EFTUD2 FBLN1 NDRG2 IDH1 GMFG EIF4G1 DBNL STX7 GNAS LAMTOR2 ALDH6A1 MEMO1 GTF2I PDS5A APOOL BGN PUF60 SAMHD1 ACSL6 MICU2 KDM3B MFGE8 TPD52L2 POSTN PLIN1 COA1 TOR1AIP2 ADD3 AASS MMRN2 ETFRF1 PTBP1 HNRNPH1 JMJD7 TMX1 COPG2 TOR1AIP1 TFG GLUL ASB11 RBMX CYP27A1 ITGA7 MANF DOCK4 UBE2R2 CDC37L1 ARCN1 SNRNP70 OPTN SCO2 HTT CIAO1 RAB1B NUP205 TXNDC5 ACADL RPS23 AP2A2 CAP1 ATP5F1D SET D2HGDH IMMT S100A11 EHD4 ABLIM1 RBM14 ART3 COG7 NUDT16L1 EXOG UBE2F GGH EWSR1 CSRP1 FPGS TMEM263 UFD1 TSLIG3B MLF2 PXN TRAF2 ARF5 SF3B3 SNU13 SRRT APCS ATP5PD WARS1 AMACR COL4A1 YWHAZ PSMD7 FAHD2A SCARB2 CTNNBL1 NDUFAF5 ATP5MK SNAP23 MESD RPL19 SRRM1 CYGB ABCA8 PARP1 CCAR2 SFPQ MYH10 LASP1 FLNA THBS4 HNRNPA3 LTA4H UQCRC2 RPS26 THRAP3 FITM1 CACNA1S SMARCC2 RXRA TP53RK ADPRH CDS2 ARPC2 HCLS1 RNH1 PON2 YWHAH GDI1 CD109 CAVIN4 SRSF3 STAG2 ADI1 PDCD4 CHCHD10 DDA1 NUP155 TMOD3 NOLC1 HNRNPA2B1 ATP5MF COL12A1 SORBS2 EIF4H STXBP3 SEC31A CETN2 GGCT STAT5A EIF2AK2 ATL3 HMGB2 EIF4A2 CRKL GPHN MVP LAMP1 MLIP EMD LGALS3 PBXIP1 COL1A1 AFG2A FLNC AKT1 XRCC6 ABI1 C7 GDA HIBCH CYRIA SQOR MTHFR SH3BGRL3 DNAJB11 TJP2 RPL3 DCN PFKFB2 SRP72 H2BC12L MLEC DNAJC7 PPP2R5C EPM2AIP1 FDXR AFG3L2 PANX1 PCBP2 TPPP HNRNPR CIRBP CHORDC1 CPSF6 DDX39B COX19 OGFR MTA1 NUDT3 RPS3A RBM26 DNAJA4 LAMB2 GOT2 THYN1 HUWE1 XIRP1 CKAP4 STAU2 BCAM LGALSL ARHGEF7 CZIB SH3BGR ANP32E UCHL3 FBLN5 NIT1 CAPNS1 TALDO1 RPL3L CAPG ACOT13 PPIB PGRMC1 RPS18 PTGES2 RPL29 S100A16 NMRK1 ACSL1 RPS17 ICAM1 CFL1 ACSS3 RELA KLC1 LMNB2 PPL USO1 QKI DNAJC3 HP MTSS2 TMUB2 MAPK3 CORO1B VBP1 GFPT1 TRIP11 NPM1 RPA1 TBC1D24 NFATC1 COL4A2 PPIH NES SRL SNF8 CDK16 GIMAP4 CSNK2A1 PYGM VAT1 IL18 TXNDC12 NRAP GNAI3 CTCF RAB10 CLUH COL2A1 DHODH FUS CHD4 RPL13 LRRC57 PARVA TBCB ILKAP FBN1 COBL SMYD3 PACS2 NFATC2IP ARF6 VPS37C INF2 MIX23 GNB2 NDRG1 PIK3CA JPT2 BRD3 MTM1 LAMC1 NDUFAF6 GLIPR2 ILF3 GSTM3 RHOB ARL8B TMEM106B PDXK TBL1XR1 TGFBI HEXA BLMH DARS2 PGAM2 MEF2D ECHDC1 TMT1A SEPHS1 DSTN TXNDC17 CCZ1B LRRC47 LARP7 FEN1 DDX17 PSIP1 NARS1 ACYP2 NSFL1C CES2 SSRP1 ERBIN LAMB1 EIF3C RAB5B TMX2 SLC25A24 CALR RPS16 RRAS FIP1L1 DIP2B IQGAP2 CD55 LSM14B SETD7 PLEKHF1 UGDH XPO4 UBE3C PAK2 ATP5F1C GAPDH PRKCQ CACNG1 PDIA4 UBE4B HNRNPC EIF3A ARHGDIA SUCLG1 ANXA7 NOP58 PLRG1 MTA2 TOLLIP ACSS1 HNRNPH2 SIRT2 CFD SRSF5 DNAJC2 SART1 PRKRA TLN1 PCBP1 SORD CMA1 MBOAT7 ERH PPP2CA FMOD PABPC4 VPS29 ANXA1 SLC27A4 SF3B2 MKNK1 GSTZ1 ARPC1A PCOLCE EXOC7 MCU UTRN ATP5F1B PPP1R14C RPL18 ELAVL1 MOCS2 DKC1 RNASET2 EIF4E2 LRRC38 PFN2 EPHX1 CDH13 HSPA8 REXO2 GLOD4 ARPC4 IQGAP1 POMP OTUB1 PYGL SLC16A1 COL6A2 MUSTN1 KHSRP PITPNB VWA5A NNMT GNPDA2 SIRAL1 SZRD1 ASAH1 KANK2 TAF15 TMPO DPM1 INPPL1 PRPF40A IDI1 NUDCD2 SLC25A12 SLC16A3 PREP VWF ACIN1 ADRM1 CES1 LYPLA1 CDC50A ASB4 M6PR ANO6 ALDH9A1 ERGIC1 AIMP1 TMEM43 SUB1 MTURN AHNAK RYR3 HNRNPA1 OSBP ADPRS NAA25 SYNM RPL4 FABP4 PSMB8 SMPD4 HNRNPL NBR1 NUP93 SPTAN1 RBM3 CNOT1 ERO1A ITSN2 TMED5 CUTC TARS1 PLXNA1 HDAC1 CYB5R3 RBM12 QDPR SH3GLB1 HOMER1 CNDP1 TOP2B COL15A1 RECQL GRSF1 NXN NSUN2 SUPV3L1 NIBAN1 THOP1 HSPB7 PACSIN3 CBR1 EPDR1 EPM2A CPPED1 PRP4K HDGFL3 EFHD2 DMD ASL UTP20 TUBA1C AARS2 SGCG LAMA5 AKAP12 HLA-DRA EGFR MSRB3 PFKFB1 PRKAA1 TMEM11 PACSIN2 SEC22B TBCC GTPBP4 HOMER2 EIF3J TIMP3 RTN4IP1 EML1 ACTR3 TUBA8 ACTN4 CDC42EP4 FCGRT FASN COPE H2AZ1 RPL5 H2AX TUBGCP2 STAT5B CYC1 TPP1 PPP1R21 PPCS COL3A1 AKR1A1 PHKG1 ANXA2 RPL23A GPC4 KPNA1 CA4 RBMXL1 GOLGA3 RTF1 MECP2 LUM ATAD1 APEH RTCB RBKS RTCA STAMBP VIM PPP2CB CORO6 CFI SPG7 ISOC1 GID8 HINT1 GLTP DNAJC19 DNAJA1 NID1 MARCKS RRBP1 PPP1R3A SF3B1 NUBP2 PDCD6IP RPL18A ABI3BP KHDRBS1 LTBP2 PDE4DIP CD81 HMGB1 BCAT2 NDUFA8 AIF1L HTATSF1 HNRNPDL HNRNPM LSM4 PODN PAIP1 RBM15 CAMK2B TNNT3 MAP1S TMA7 TRIR CHMP3 PSMD10 RNF14 TRA2B NFKB1 ABLIM2 TUBB2A RGL2 CAV3 SMTNL2 RETREG3 TRAPPC11 OXCT1 PGK2 ACTB NPEPPS FAM241A POLDIP3 SNRPD2 ALDH2 CTNNB1 KLHL31 NSDHL NDUFAF2 COL6A3 UBE2D2 TPR DNAJB5 ADH1B CTSB PTGIS DNAAF10 MYOZ2 ERAP1 XRCC5 PLPBP SMC1A UBE2H HDGF ANXA11 CNOT12 RCSD1 SLC25A46 PYCARD YLPM1 SLC43A2 PHKA1 HNRNPF F13A1 SUN2 METTL26 MTHFD1 NUCKS1 TTC9 IMPA2 AASDHPPT COX20 DBT TACC2 MAOB ESYT1 PPM1A ARMCX1 TCERG1 TLN2 SNRNP200 CARS2 NT5DC1 CALD1 SACM1L DCAF7 KLHL41 CLPB SNX6 MYH9 SCRN1 UBA3 CCDC43 NUDT8 NUP214 ARL6IP4 HNRNPH3 APOO LARS1 DAG1 DECR1 CCDC47 GABARAPL2 SERPINB1 JCHAIN TSLIG3A BCS1L NPC2 IMPDH2 STAT3 PCNA NENF FBL ADH1C PFDN5 MYADM AP1M1 ARPC3 MYOF MAPRE3 NEO1 RABGEF1 SELENOS ATP5F1A SNRPA1 SFXN3 DNAJB12 CORO1C PLD3 AGPAT3 ESYT2 EIF4A3 LNPEP ANXA3 TRMT112 CD44 RPL6 GBP2 SRM UBQLN4 SUPT5H ADSL PKN2 PRPF19 ACADM PAFAH1B2 SRSF2 CLIP2 PLIN3 CYB5A TRPT1 HDHD3 LUC7L2 UBXN1 BTF3 ATP5MG STAC3 EGFLAM HMGN4 ACAD8 NUMA1 POLG SRP14 NUBPL UQCRH ATP2B4 NUP210 PGPEP1 CSTB YWHAQ TRNT1 LPP LSM2 ACADSB MYBPH MAPT TOR1B DCAF6 CRADD FHIT DYNC1LI1 ZMPSTE24 PPIL1 SARNP PNN CLPX GLRX3 SMCHD1 BZW1 COL18A1 CASTOR2 HEXB PHGDH FAM162A NR3C1 WDR82 LRPAP1 SIAE HNRNPU HCFC1 CUX1 DAZAP1 EIF3B CDKN2AIP ALG5 DPYSL2 RRS1 ATG5 SLC25A4 JPH1 SND1 CFH PTRHD1 DDX23 ITGAV CBX1 CD9 AK1 SNTB1 AHCTF1 EEF1G ENO3 DNAJC8 UQCC6 GDI2 HNRNPAB CDC42 CFHR2 NUDT21 GPX3 AP3M1 ASMTL PCID2 ANKRD35 NDUFB2 ISOC2 MYDGF TPPP3 ZFR NNT MYOZ1 MRE11 TSN VPS26A CLIC1 PMM2 CLTC EEF1B2 LMNA COQ8A DUSP3 SORBS1 HNRNPK COPG1 ABCF1 NUP85 KBTBD13 ILF2 SOS2 UAP1 MFAP4 CPNE1 PLS3 SESN1 SRSF7 CMAS DDX42 PTPN23 MAST2 CERT1 ATP1B1 SLC44A2 HSPD1 HNRNPA0 TARDBP MCTS1 ATP1A1 RPL13A EEF1A1 EXOSC7 DEK SNRPD3 MYOC TTC38 UBR3 SGCD NONO SUPT16H PDCD10 POLR2C EML2 CD99L2 MTREX LDHD PGRMC2 CHCHD3 CPA3 AMBP DHX9 P4HB UPF2 NBEA PTGR2 DDX5 PFDN4 LSM3 LIMA1 LRRFIP2 PECAM1 U2AF2 MYG1 ATP1B4 RPRD1A WDR5 RBM39 NUCLEOLIN FKBP3 APMAP BCL2L13 PHKB HLA-DRB1 SYNE1 PDS5B MTRES1 EXOSC6 PSMD5 SUOX SCAF8 COQ9 AP2M1 HCCS EXOC2 EXOSC8 SNTB2 RCC1 LAMTOR1 EIF3I BCLAF1 TNC SPTBN1 EIF3G CACNA2D1 SON KARS1 WDR77 DYRK1B NACA CMC2 FAAH ARPC5L C12orf57 MAP1B CCAR1 CD14 RANBP2 GCSH MAPK14 TUBGCP3 JSRP1 VKORC1L1 OGN AK3 RALY TMEM143 MRPL51 ABCE1 ABCF2 CPNE3 RER1 LRP1 CAMK2D DDX46 FAM120A UBA2 SF3A3 RPL15 TXNIP CTNNA1 ATP6V0D1 APEX1 GOT1 BUB3 LRG1 EPB41L3 ANP32B MAPRE1 DUSP28 UQCRQ PDHX AVEN IMPA1 UBL5 RBSN PARK7 AP5Z1 FKBP4 FHL3 SEPHS2 ACOT11 HIKESHI RPL27A ALDH4A1 HMOX1 PFDN2 GTPBP10 ILK ADA FERMT2 SOD3 CALU ATP5PB NPEPL1 CNN3 BCAR1 WBP11 LYVE1 CKB SAFB LRPPRC ERMAP PAPLN MYL6 ARL3 HNRNPUL2 PGK1 MYOZ3 ACTG1 EEF1A2 ARPC1B THUMPD1 PRPF31 TM9SF2
